Paper: PMC12279108
Source: Rummagene, which extracts columns of genes from supplementary tables. Genes are given as human symbols even where the study used another organism, and not in the table's order.

Column: pone.0328352.s002.docx-0-Transcription_Factor
Genes (13): DDX43, EGR1, ING4, KDM4E, MEIS2, MYBL2, MZF1, NFIL3, SOX4, SRF, STAT2, TEAD4, ZSCAN4
